Paper: PMC7212689
Gene lists read by software from the paper's tables and supplementary files (Rummagene). Names were converted to human gene symbols, whatever the organism studied; row order is not kept.

Column: main.nxml--Gene
Caption: clinical trial was guided by the literature and in consult with key opinion leaders (**Table 2**)  The Specific Mutations Included and the Associated Clinical ActionsEGFRALKBRAFRETROS1ERBB2METKRASHRASNRASPIK3CA
Genes (11): NRAS, MET, BRAF, ERBB2, RET, EGFR, KRAS, ALK, HRAS, ROS1, PIK3CA
